Paper: PMC11883622
Gene lists read by software from the paper's tables and supplementary files (Rummagene). Names were converted to human gene symbols, whatever the organism studied; row order is not kept.

Column: rmdopen-11-1-s001.pdf-0-Gene_name
Genes (8): CXCL9, GBP1, GBP2, IFI44, IFIT3, ISG15, PSMB8, RSAD2
